Paper: PMC13701606
Source: Rummagene, which extracts columns of genes from supplementary tables. Genes are given as human symbols even where the study used another organism, and not in the table's order.

Column: v1.xml-Table_1-Gene
Genes (7): ADAM11, ASIC1, ELAVL4, KCNK10, LIN28B, TRIM71, ZBTB7A
